Source: Rummagene, which extracts columns of genes from supplementary tables. Genes are given as human symbols even where the study used another organism, and not in the table's order.

Genes (355): A2M ACTR2 ADA ADAM10 ADAM12 ADAM15 ADAM17 ADAM28 ADAM9 ADM ADM2 AFDN AGRN ALOX5AP AMH ANGPT2 ANGPT4 ANGPTL2 ANGPTL4 ANXA1 APOD APOE APP AREG ARF1 ARPC5 AZGP1 B2M BCAN BGN BSG BST2 BTLA C1QA C1QB C3 CALCB CALM1 CALM2 CALM3 CALR CCL19 CCL2 CCL20 CCL22 CCL23 CCL28 CCL3 CCL4 CCL5 CCL8 CCN1 CCN2 CD14 CD177 CD1D CD200 CD24 CD274 CD34 CD36 CD40LG CD47 CD48 CD52 CD55 CD58 CD59 CD6 CD70 CD80 CD86 CD99 CDH1 CEACAM1 CEL CFH CGA CGN CKLF CLCF1 COL14A1 COL18A1 COL1A1 COL1A2 COL3A1 COL4A2 COL4A3 COL4A5 COL5A1 COL5A2 COL6A1 COL6A2 COL6A3 COL8A1 COL9A1 COL9A2 COL9A3 COMP CP CSF1 CTF1 CUBN CX3CL1 CXCL1 CXCL10 CXCL12 CXCL13 CXCL16 CXCL2 CXCL3 CXCL8 CXCL9 DCN DEFB1 DLK1 DLK2 DLL3 DSC2 DUSP18 EBI3 EDA EDN1 EFEMP1 EFEMP2 EFNA1 EFNA4 EFNB1 F12 F8 FABP5 FADD FARP2 FASLG FBLN1 FBN1 FCER2 FGF11 FGF7 FIRRM FLT3LG FN1 FYN GAS6 GDF11 GNAI2 GNAS GPC3 GPI GSTP1 GZMB HBEGF HEBP1 HGF HMGB1 HRAS HSP90AA1 HSP90B1 HSPA1A HSPA8 HSPG2 ICAM1 ICAM2 ICAM3 ICAM4 IFNG IGF1 IGF2 IGFBP4 IGFL2 IL10 IL15 IL16 IL18 IL1A IL1B IL1RN IL2 IL21 IL23A IL24 IL26 IL34 IL6 IL7 INHBA INHBB INSL3 IRAK4 ITGB2 ITGB3BP JAG2 JAM3 KLRB1 L1CAM LAMA2 LAMA3 LAMA4 LAMB1 LAMB3 LAMC2 LCN2 LGALS1 LGALS3BP LGALS8 LGALS9 LIF LILRB4 LIN7C LIPC LIPH LRPAP1 LTA LTB LTBP1 LTBP3 LTF LUM LY6G5C LY86 LYPD3 LYZ MADCAM1 MAPK1 MDK MELTF MFAP2 MFGE8 MFNG MICA MICB MMP1 MMP2 MMP7 MMP9 MRC1 MST1 MTMR4 NAMPT NDP NID1 NPB NPNT NPW NTNG2 NUCB2 NXPH3 OSM P4HB PDAP1 PDCD1LG2 PDGFA PDGFB PDGFC PECAM1 PIGF PIP PKM PLAT PLAU PLTP PMCH PODXL PODXL2 POMC PON2 PRSS23 PSAP PSEN1 PTDSS1 PTMA PTN PVR QDPR RARRES2 RBP4 RGMA RLN1 RLN2 RPS19 RPS27A RSPO1 RSPO3 RTN4 S100A1 S100A8 S100A9 SAA1 SCGB3A1 SELPLG SEMA3B SEMA3E SEMA3F SEMA3G SEMA4A SEMA4B SEMA4C SEMA4D SEMA4F SEMA5A SEMA7A SERPINA1 SERPINE1 SERPINE2 SERPING1 SFRP1 SLIT1 SLPI SPINT1 SPON2 SPP1 SPTAN1 ST6GAL1 SYK TAC1 TCN2 TFPI TG TGFB1 TGFB2 TGM2 TGS1 THBS1 TIMP1 TIMP2 TIMP3 TLN1 TNF TNFSF10 TNFSF12 TNFSF13 TNFSF13B TNFSF14 TNFSF4 TNFSF8 TNFSF9 TP53 TSLP TYROBP UBA52 UBB UBC VASP VCAM1 VCAN VCL VEGFB VIM VWF WNT2 XCL1 XCL2 YARS1 ZG16B ZP3
Column: Table_3.XLSX-LigTregs_RecepMyeloid-Unnamed_4
Caption: of TNBC analysis using LR hunting and SingleCellSignalR were listed in Supplementary Tables 2, **3**  Click here for additional data file

Genes (386): ABCA1 ACKR1 ACKR2 ACKR4 ACVR1 ACVR1B ACVR1C ACVR2A ACVR2B ACVRL1 ADAM17 ADCY7 ADCY9 ADGRE2 ADGRE5 ADGRG1 ADGRL4 ADORA1 ADRA2A ADRA2B ADRB2 ADRB3 AGR2 AGTR1 ALCAM ALK ALOX5 AMFR AQP1 ASGR1 ASGR2 AXL BAMBI BMPR1A BMPR2 C3AR1 C5AR1 C5AR2 CACHD1 CALCRL CATSPER1 CAV1 CCR1 CCR10 CCR2 CCR3 CCR4 CCR5 CCR6 CCR7 CCR8 CCRL2 CD109 CD151 CD180 CD19 CD1A CD1B CD2 CD200R1 CD209 CD22 CD226 CD244 CD247 CD27 CD28 CD36 CD38 CD3D CD3G CD4 CD40 CD44 CD46 CD47 CD48 CD53 CD63 CD69 CD72 CD74 CD79A CD80 CD81 CD82 CD9 CD93 CD96 CDH2 CDH6 CELSR1 CHRM3 CLEC2D CMKLR1 CNTFR CNTN1 COL17A1 CR1 CR2 CRHR1 CSF1R CTLA4 CX3CR1 CXCR1 CXCR2 CXCR3 CXCR4 CXCR5 CXCR6 DCBLD2 DDR1 DPP4 DSG2 DYSF EDA2R EDAR EDNRA EDNRB EFNA3 EGFR ENG EPHA1 EPHA2 EPHA4 EPHB1 EPHB2 EPHB3 EPHB4 EPHB6 ERAP1 ERBB2 ERBB3 ERBB4 ESAM EZR F11R F2R F3 FAS FCGR2A FGFR1 FGFR2 FLT1 FLT3 FLT4 FPR1 FPR2 FPR3 FZD1 FZD2 FZD3 FZD4 FZD5 FZD7 FZD9 GJB2 GPC1 GPC2 GPC4 GPR162 GPR75 GPR84 GRIN2D GYPE HAVCR2 HFE HMMR HTR2A HTR6 IFITM1 IFNGR1 IFNGR2 IGF1R IGF2R IGFLR1 IL10RA IL10RB IL12RB1 IL15RA IL17RC IL18BP IL18R1 IL18RAP IL1R1 IL1R2 IL1RAP IL20RA IL21R IL23R IL27RA IL2RA IL2RB IL2RG IL36R IL6R IL6ST IL7R INSR ITGA1 ITGA2 ITGA2B ITGA3 ITGA4 ITGA5 ITGA6 ITGA9 ITGAD ITGAE ITGAL ITGAM ITGAV ITGAX ITGB1 ITGB2 ITGB3 ITGB4 ITGB5 ITGB6 ITGB7 ITGB8 JMJD6 KCNA3 KCNJ10 KCNJ15 KCNN4 KCNQ1 KCNQ3 KCNQ5 KDR KLRC1 KLRD1 KLRG1 KLRK1 KREMEN1 LAIR1 LDLR LEPR LGR4 LGR6 LIFR LILRA4 LILRB1 LILRB2 LPAR1 LPAR2 LPAR3 LRP1 LRP11 LRP2 LRP5 LRP6 LRP8 LRRC4 LTBR LY96 MARCO MC1R MERTK MET MRC2 MSN MST1R MYLK NCSTN NECTIN2 NEO1 NGFR NOTCH1 NOTCH2 NOTCH3 NOTCH4 NPTN NRP1 NRP2 NRXN2 NT5E OCLN P2RY12 PDCD1 PDCD2 PDE1B PDGFRA PDGFRB PECAM1 PGAP6 PGRMC1 PILRA PLAUR PLD2 PLPP6 PLSCR4 PLXNA1 PLXNA2 PLXNA3 PLXNA4 PLXNB1 PLXNB2 PLXNC1 PLXND1 PRLR PTGDR PTGIR PTPRA PTPRC PTPRF PTPRM PTPRS RAMP1 RAMP2 RAMP3 RIPK1 ROBO1 RPSA RTN4R RXFP1 RXRA S1PR1 S1PR3 S1PR4 SCARB1 SCARF1 SDC1 SDC2 SDC3 SDC4 SELE SELL SELP SIGLEC10 SIRPA SIRPG SLC40A1 SLC45A3 SLC5A11 SMAD3 SORL1 SORT1 SPN ST14 STRA6 TACR2 TFRC TGFBR1 TGFBR2 TGFBR3 THBD THY1 TIE1 TIGIT TLR1 TLR2 TLR4 TLR5 TLR6 TLR7 TMEM222 TNFRSF10A TNFRSF10B TNFRSF10C TNFRSF10D TNFRSF11B TNFRSF12A TNFRSF13B TNFRSF13C TNFRSF14 TNFRSF1A TNFRSF1B TNFRSF21 TNFRSF25 TNFRSF4 TNFRSF8 TNFRSF9 TRADD TRAF2 TRAF3 TREM1 TSHR TSPAN1 TYRO3 UNC5B VANGL1 VIPR1 VTCN1 XCR1 ZNRF3
Column: Table_3.XLSX-LigTregs_RecepMyeloid-Unnamed_5
Caption: of TNBC analysis using LR hunting and SingleCellSignalR were listed in Supplementary Tables 2, **3**  Click here for additional data file

Genes (196): ACTR2 ADAM10 ADAM12 ADAM15 ADAM17 ADAM28 ADM2 ALOX5AP ANXA1 APOD APOE AREG ARF1 ARPC5 AZGP1 B2M BGN BMP4 BST2 BTLA C1QA C1QB CALM1 CALM2 CALM3 CALR CCL20 CCL22 CCL28 CCL3 CCL4 CCL5 CCN1 CCN2 CD200 CD274 CD47 CD48 CD52 CD55 CD58 CD59 CD6 CD70 CD99 CDH1 CEACAM1 CGN CLCF1 COL18A1 COL1A1 COL1A2 COL3A1 COL5A1 COL5A2 COL6A3 COL7A1 COL9A2 CSF1 CX3CL1 CXCL10 CXCL13 CXCL2 CXCL9 DCN DLK1 DSC2 DUSP18 EBI3 EDN1 EFNA1 EFNA4 F12 FABP5 FADD FARP2 FASLG FBLN2 FIRRM FLT3LG FN1 FYN GNAI2 GNAS GPI GSTP1 GZMB HBEGF HEBP1 HMGB1 HSP90AA1 HSP90B1 HSPA1A HSPA8 ICAM1 ICAM2 ICAM3 IFNG IL10 IL15 IL16 IL18 IL1A IL1B IL21 IL23A IL7 IRAK4 ITGB2 ITGB3BP KLRB1 LGALS1 LGALS3BP LGALS9 LILRB4 LIN7C LPL LRPAP1 LTA LTB LTBP3 LTF LUM LY6G5C LYPD3 LYZ MDK MFGE8 MFNG MMP9 MTMR4 NAMPT NPB NPW NRTN NUCB2 OSM P4HB PDCD1LG2 PI3 PIGF PIP PKM PLAT PODXL2 POMC PSAP PSEN1 PTDSS1 PTN QDPR RPS19 RPS27A RTN4 S100A8 S100A9 SELPLG SEMA3E SEMA4A SEMA4C SEMA4D SEMA7A SERPINA1 SERPINE2 SERPING1 SLPI SPINT1 SPON2 SPTAN1 ST6GAL1 SYK TCTN1 TGFB1 TGS1 THBS1 TIMP1 TLN1 TNF TNFSF10 TNFSF12 TNFSF13B TNFSF14 TNFSF4 TNFSF8 TP53 TYROBP UBA52 UBB UBC VASP VCAM1 VCL VEGFA VIM XCL1 ZG16B
Column: Table_3.XLSX-LigTregs_RecepMyeloid-Unnamed_8
Caption: of TNBC analysis using LR hunting and SingleCellSignalR were listed in Supplementary Tables 2, **3**  Click here for additional data file

Genes (266): ABCA1 ACKR2 ACVR1 ACVRL1 ADCY7 ADCY9 ADGRE2 ADGRE5 ADORA1 ADRA2A ADRA2B ADRB2 AGR2 ALCAM ALK ALOX5 AMFR ASGR1 AXL BMPR1A BMPR2 C5AR1 CALCRL CAV1 CCR1 CCR10 CCR5 CCR6 CD109 CD151 CD1A CD1B CD2 CD200R1 CD209 CD22 CD244 CD247 CD27 CD36 CD3D CD3G CD4 CD40 CD44 CD47 CD48 CD63 CD69 CD72 CD79A CD80 CD82 CD9 CD93 CDH2 CELSR1 CLEC2D CR1 CSF1R CX3CR1 CXCR2 CXCR3 CXCR4 DDR1 DDR2 DSG2 DYSF EDNRA EDNRB EFNA3 EGFR ENG EPHA2 EPHA4 EPHB1 EPHB2 EPHB6 ERAP1 ERBB2 ESAM EZR F11R F2R FAS FCGR2A FLT1 FLT3 FPR1 FPR2 FPR3 GJB2 GP1BA GPC1 GPC2 GPC4 GPR84 GRIN2D HAVCR2 HFE HMMR IFNGR1 IFNGR2 IGF1R IGF2R IL10RA IL10RB IL12RB1 IL15RA IL17RC IL18BP IL1R2 IL1RAP IL21R IL23R IL27RA IL2RA IL2RB IL2RG IL36R IL6ST IL7R INSR ITGA1 ITGA2B ITGA4 ITGA5 ITGA6 ITGA7 ITGA9 ITGAD ITGAE ITGAL ITGAM ITGAV ITGAX ITGB1 ITGB2 ITGB3 ITGB4 ITGB5 ITGB6 ITGB7 ITGB8 JMJD6 KCNA3 KCNJ10 KCNJ15 KCNN4 KCNQ1 KCNQ3 KEL KLRC1 KLRD1 KLRG1 LAIR1 LDLR LEPR LILRA4 LILRB1 LILRB2 LRP1 LRP11 LRP5 LRP8 LTBR LY96 MC1R MET MSN MTTP MYLK NCSTN NOTCH1 NOTCH2 NOTCH3 NOTCH4 NPTN NRP1 NRP2 NTRK1 OCLN P2RY12 PDCD1 PDCD2 PDE1B PGAP6 PGRMC1 PILRA PLAUR PLD2 PLPP6 PLSCR4 PLXNA1 PLXNA2 PLXNA3 PLXNB2 PLXNB3 PLXNC1 PLXND1 PRLR PTGIR PTH2R PTPRA PTPRC PTPRF PTPRM PTPRS RAMP1 RAMP3 RET RIPK1 RPSA RTN4R RXRA S1PR1 S1PR3 S1PR4 SCARB1 SCARF1 SDC1 SDC2 SDC3 SDC4 SELL SIGLEC10 SIRPA SIRPG SMAD3 SORL1 SORT1 SPN ST14 TFRC TGFBR1 TGFBR2 TGFBR3 THBD THY1 TLR1 TLR2 TLR4 TLR5 TLR6 TLR7 TMEM67 TNFRSF10A TNFRSF10B TNFRSF10C TNFRSF10D TNFRSF12A TNFRSF13B TNFRSF14 TNFRSF17 TNFRSF1A TNFRSF1B TNFRSF21 TNFRSF4 TNFRSF8 TRADD TRAF2 TREM1 TSPAN1 UNC5B VANGL1 XCR1
Column: Table_3.XLSX-LigTregs_RecepMyeloid-Unnamed_9
Caption: of TNBC analysis using LR hunting and SingleCellSignalR were listed in Supplementary Tables 2, **3**  Click here for additional data file

Genes (234): A2M ACTR2 ADA ADAM10 ADAM15 ADAM17 ADAM28 ADM AGT ALOX5AP AMH ANGPTL4 ANXA1 APOC1 APOE APP AREG ARF1 ARPC5 B2M BST2 BTLA C1QA C1QB C5 CALCB CALM1 CALM2 CALM3 CALR CCL1 CCL18 CCL20 CCL22 CCL23 CCL25 CCL28 CCL3 CCL4 CCL5 CCL8 CD14 CD200 CD274 CD40LG CD47 CD48 CD52 CD55 CD58 CD59 CD6 CD70 CD80 CD86 CD99 CEACAM1 CKLF CLCF1 CLEC2B COL18A1 COL1A1 COL1A2 COL3A1 COL4A5 COL4A6 COL5A2 COL6A1 COL9A2 CSF1 CSF2 CTHRC1 CXCL10 CXCL13 CXCL16 CXCL2 CXCL8 CXCL9 DHH DUSP18 EBI3 EFNA3 EFNA4 EFNB1 EREG F13A1 F8 FABP5 FADD FARP2 FASLG FIRRM FLT3LG FN1 FYN GDF11 GDF7 GNAI2 GNAS GPI GSTP1 GZMB HBEGF HEBP1 HMGB1 HRAS HSP90AA1 HSP90B1 HSPA1A HSPA8 ICAM1 ICAM2 ICAM3 ICOSLG IFNG IFNL1 IGFBP4 IGFL2 IL10 IL15 IL16 IL18 IL1A IL1B IL1RN IL21 IL23A IL7 INHBA IRAK4 ITGB2 ITGB3BP JAG2 KLRB1 LAMB1 LGALS1 LGALS3BP LGALS8 LGALS9 LIN7C LRPAP1 LTA LTB LTBP3 LY6G5C LYPD3 LYZ MADCAM1 MAPK1 MDK MELTF MFGE8 MFNG MICA MICB MMP9 MTMR4 NAMPT NCAM1 NODAL NTNG2 NUCB2 OLFM2 OSM P4HB PDAP1 PDCD1LG2 PDGFA PDGFB PGF PIGF PKM PLAT PLAU PLTP POMC PSAP PSEN1 PTDSS1 PTGS2 PTHLH PTMA PTN QDPR RIMS2 RLN1 RLN2 RPS19 RPS27A RTN4 S100A8 S100A9 SELPLG SEMA4A SEMA4B SEMA4D SEMA4F SEMA7A SERPINA1 SERPINE1 SERPINE2 SPINT1 SPON2 SPTAN1 ST6GAL1 TGFB1 TGS1 THBS1 TIMP1 TIMP2 TIMP3 TLN1 TNF TNFSF10 TNFSF12 TNFSF14 TNFSF8 TNFSF9 TP53 TSLP TYROBP UBA52 UBB UBC ULBP2 VASP VCL VEGFB VIM WNT2B XCL1 XCL2 YARS1 ZG16B
Column: Table_3.XLSX-LigTregs_RecepMyeloid-Unnamed_12
Caption: of TNBC analysis using LR hunting and SingleCellSignalR were listed in Supplementary Tables 2, **3**  Click here for additional data file

Genes (359): ABCA1 ACKR1 ACKR2 ACKR4 ACVR1 ACVR1B ACVR1C ACVR2A ACVR2B ACVRL1 ADAM17 ADCY1 ADCY7 ADCY9 ADGRE2 ADGRE5 ADRA2B ADRB2 ADRB3 AGR2 AGTR1 ALCAM ALK ALOX5 AMFR AMHR2 AQP6 ASGR1 ASGR2 AVPR2 AXL BAMBI BMPR1A BMPR2 BOC C5AR1 C5AR2 CACHD1 CALCR CALCRL CAV1 CCR1 CCR10 CCR2 CCR3 CCR4 CCR5 CCR6 CCR8 CCR9 CD109 CD151 CD1A CD1B CD2 CD200R1 CD209 CD22 CD244 CD247 CD27 CD28 CD36 CD3D CD3G CD4 CD40 CD44 CD47 CD48 CD63 CD69 CD72 CD74 CD79A CD80 CD82 CD9 CD93 CDH10 CDON CELSR1 CHRM3 CLEC2D CNTNAP1 COL13A1 CR1 CRHR1 CRLF1 CSF1R CSF2RA CSF2RB CSF3R CSPG4 CTLA4 CXCR1 CXCR2 CXCR3 CXCR4 CXCR5 CXCR6 DCBLD2 DDR1 DDR2 DPP4 DYSF EDNRA EDNRB EFNA3 EGFR ENG ENPEP EPHA1 EPHA2 EPHA5 EPHA6 EPHB1 EPHB2 EPHB3 EPHB4 EPHB6 ERAP1 ERBB2 ERBB3 ERG28 ESAM F2R FAS FGFR1 FGFR2 FLT1 FLT3 FPR1 FPR2 FPR3 FZD3 FZD4 FZD5 FZD6 FZD8 GJB2 GP6 GPC1 GPC2 GPC4 GPR162 GPR37L1 GPR75 GPR84 GRIN2C GRIN2D HAVCR2 HFE HMMR ICOS IFNGR1 IFNGR2 IFNLR1 IGF1R IGF2R IGFLR1 IL10RA IL10RB IL12RB1 IL12RB2 IL15RA IL17RC IL18BP IL18R1 IL18RAP IL1R1 IL1R2 IL1RAP IL21R IL23R IL27RA IL2RA IL2RB IL2RG IL36R IL3RA IL6ST IL7R INSR ITGA1 ITGA11 ITGA2 ITGA2B ITGA3 ITGA4 ITGA5 ITGA6 ITGA7 ITGA9 ITGAD ITGAL ITGAM ITGAV ITGAX ITGB1 ITGB2 ITGB3 ITGB4 ITGB5 ITGB6 ITGB7 ITGB8 JMJD6 KCNA3 KCND1 KCNJ10 KCNJ15 KCNN4 KCNQ1 KCNQ3 KCNQ5 KDR KLRC1 KLRC2 KLRD1 KLRF1 KLRK1 LDLR LIFR LILRA4 LILRB1 LILRB2 LRP1 LRP5 LRP6 LRP8 LRRC4 LRRC4C LTBR MAG MC1R MET MIP MRC2 MTTP MYLK NCSTN NGFR NOTCH1 NOTCH2 NOTCH3 NOTCH4 NRP1 NRP2 NT5E OPRD1 OSMR P2RY12 PDCD1 PDCD2 PDE1A PDE1B PDE1C PDGFRA PDGFRB PGAP6 PGRMC1 PILRA PLAUR PLD2 PLPP6 PLSCR4 PLXNA1 PLXNA2 PLXNA3 PLXNB1 PLXNB2 PLXNB3 PLXNC1 PLXND1 PRLR PTCH1 PTCH2 PTGDR PTGIR PTH2R PTPRA PTPRC PTPRS PTPRU RAMP1 RAMP2 RAMP3 RET RIPK1 ROBO1 ROBO2 ROBO3 ROBO4 RPSA RTN4R RTN4RL1 RXFP1 RXRA S1PR1 S1PR3 S1PR4 SCARB1 SCARF1 SCTR SDC1 SDC2 SDC3 SDC4 SELL SELP SIGLEC10 SIRPG SLC45A3 SMAD3 SORL1 SORT1 SPN ST14 TBXA2R TFRC TGFBR1 TGFBR2 TGFBR3 THBD THY1 TIE1 TLR1 TLR2 TLR4 TLR5 TLR6 TLR7 TLR9 TNFRSF10A TNFRSF10B TNFRSF10C TNFRSF10D TNFRSF12A TNFRSF14 TNFRSF19 TNFRSF1A TNFRSF1B TNFRSF21 TNFRSF25 TNFRSF8 TNFRSF9 TRADD TRAF2 TRAF3 TREM1 TRPC5 TSPAN1 TYRO3 UNC5B VANGL1 VIPR1 VLDLR XCR1
Column: Table_3.XLSX-LigTregs_RecepMyeloid-Unnamed_13
Caption: of TNBC analysis using LR hunting and SingleCellSignalR were listed in Supplementary Tables 2, **3**  Click here for additional data file

Genes (137): ACTR2 ADA ADAM12 ADAM15 ADAM9 ALOX5AP ANXA1 APOA1 APOC1 APOE AREG ARF1 ARPC5 AZGP1 B2M BST2 BTLA C3 C6orf15 CALM1 CALM2 CALM3 CALR CCL20 CCL4 CCL5 CCN1 CCN2 CD177 CD274 CD48 CD52 CD58 CD59 CD6 CD70 CD99 CDH1 CEACAM1 CKLF CLEC2B COL1A2 COL4A1 COL6A1 COL9A2 CSF1 CXCL10 CXCL13 EBI3 EFEMP1 EFNB1 FABP5 FADD FN1 FYN GDF11 GNAI2 GNAS GPI GSTP1 GZMB HBEGF HMGB1 HSP90AA1 HSP90B1 HSPA1A HSPA8 ICAM1 ICAM2 ICAM3 IFNG IL10 IL16 IL23A IRAK4 ITGB2 ITGB3BP KLRB1 LGALS1 LGALS3BP LGALS8 LGALS9 LIN7C LRPAP1 LTA LTB LTBP3 LUM MDK MFGE8 MMP1 MMP7 MTMR4 NAMPT NUCB2 P4HB PAPLN PDAP1 PGF PI3 PIGF PKM PLAU PSAP PSEN1 PTDSS1 QDPR RPS19 RPS27A RTN4 SAA1 SELPLG SEMA4D SEMA7A SERPINE2 SLPI SPINT1 SPP1 SPTAN1 ST6GAL1 TGFB1 TGS1 TIMP1 TIMP3 TLN1 TNF TNFSF10 TNFSF12 TNFSF13B TNFSF14 TP53 UBA52 UBB UBC VASP VIM WNT2
Column: Table_3.XLSX-LigTregs_RecepMyeloid-Unnamed_16
Caption: of TNBC analysis using LR hunting and SingleCellSignalR were listed in Supplementary Tables 2, **3**  Click here for additional data file

Genes (247): ABCA1 ACKR1 ACKR4 ACVR1 ACVR1B ACVR2A ACVR2B ACVRL1 ADAM17 ADCY7 ADCY9 ADORA1 ADRA2A ADRA2B ADRB2 ALCAM ALOX5 AMFR ASGR1 BMPR1A BMPR1B BMPR2 C3AR1 C5AR1 C5AR2 CAV1 CCR1 CCR10 CCR4 CCR5 CCR6 CD109 CD151 CD19 CD1A CD1B CD2 CD209 CD22 CD244 CD27 CD36 CD3D CD3G CD4 CD40 CD44 CD46 CD47 CD63 CD69 CD72 CD79A CD80 CD81 CD82 CD9 CD93 CELSR1 CHRM3 CLEC2D CNR1 CR1 CSF1R CXCR2 CXCR3 CXCR4 CXCR5 DDR1 DPP4 DYSF EDNRA EDNRB EGFR ENG EPHB1 EPHB2 EPHB3 EPHB4 EPHB6 ERAP1 ERBB2 ERBB3 ESAM F2R FAS FLT1 FPR1 FPR2 FPR3 FZD1 FZD3 FZD5 FZD7 GJB2 GLP2R GP6 GPC2 GPR162 GPR37 GRIN2C GRIN2D HAVCR2 HFE HMMR IFITM1 IFNGR1 IFNGR2 IGF1R IGF2R IL10RA IL10RB IL12RB1 IL17RC IL27RA IL2RA IL2RG IL6ST INSR ITGA1 ITGA11 ITGA2 ITGA3 ITGA4 ITGA5 ITGA6 ITGA9 ITGAD ITGAE ITGAL ITGAM ITGAV ITGAX ITGB1 ITGB2 ITGB3 ITGB5 ITGB6 ITGB7 ITGB8 JMJD6 KCND1 KCNJ10 KCNJ15 KCNN4 KCNQ1 KCNQ3 KLRC1 KLRD1 KLRF1 KLRG1 LDLR LILRA4 LILRB1 LILRB2 LPAR3 LRP1 LRP5 LRP6 LRP8 LTBR MET MIP MRC2 MYLK NCSTN NOTCH1 NOTCH2 NOTCH3 NOTCH4 NRP1 NRP2 NT5E OPRD1 PDCD1 PDE1B PDGFRB PECAM1 PGRMC1 PILRA PLAUR PLD2 PLPP6 PLXNB2 PLXNC1 PRLR PTGIR PTPRA PTPRC PTPRF PTPRM PTPRU PTPRZ1 RIPK1 RTN4R RTN4RL1 RXRA S1PR1 S1PR3 S1PR4 SCARB1 SCARF1 SDC1 SDC2 SDC3 SDC4 SELL SIGLEC10 SIRPA SMAD3 SORL1 SORT1 SPN ST14 TFRC TGFBR1 TGFBR2 TGFBR3 THBD THY1 TLR1 TLR2 TLR4 TLR6 TLR7 TMPRSS6 TNFRSF10A TNFRSF10B TNFRSF10C TNFRSF10D TNFRSF11B TNFRSF12A TNFRSF13B TNFRSF13C TNFRSF14 TNFRSF19 TNFRSF1A TNFRSF1B TNFRSF21 TNFRSF25 TNFRSF8 TRADD TRAF2 UNC5B VANGL1 VLDLR VTCN1
Column: Table_3.XLSX-LigTregs_RecepMyeloid-Unnamed_17
Caption: of TNBC analysis using LR hunting and SingleCellSignalR were listed in Supplementary Tables 2, **3**  Click here for additional data file

Genes (286): A2M ACE ACTR2 ADA ADAM10 ADAM12 ADAM15 ADAM17 ADAM28 ADAM9 ADM AFDN AGRN AGRP ANGPT1 ANGPTL2 ANOS1 ANXA1 APOC1 APOC2 APOD APOE APP AREG ARF1 ARPC5 AZGP1 B2M BGN BSG BST1 BTLA C1QA C1QB C3 C5 CALCA CALM1 CALM2 CALM3 CALR CCL19 CCL2 CCL20 CCL23 CCL28 CCL3 CCL4 CCL5 CCL8 CCN1 CD14 CD34 CD36 CD48 CD52 CD55 CD58 CD59 CD70 CD80 CD86 CD99 CDH1 CFH CKLF COL14A1 COL16A1 COL18A1 COL1A1 COL1A2 COL3A1 COL4A2 COL5A1 COL6A1 COL6A2 COL6A3 COL9A2 CTF1 CXCL1 CXCL10 CXCL11 CXCL12 CXCL16 CXCL2 CXCL3 CXCL8 CXCL9 DCN DLK1 DUSP18 EBI3 EDA EDIL3 EDN1 EFEMP1 EFEMP2 EFNA4 EFNB1 EREG F10 F13A1 FABP5 FADD FARP2 FBLN1 FBN1 FGF20 FGF7 FGF9 FIRRM FN1 FYN GAS6 GDF11 GNAI2 GNAS GPC3 GPI GSTP1 HBEGF HEBP1 HGF HMGB1 HSP90AA1 HSP90B1 HSPA1A HSPA8 HSPG2 ICAM1 ICAM2 ICAM3 ICAM4 ICOSLG IFNL1 IGF1 IGF2 IGFBP4 IL10 IL15 IL16 IL18 IL19 IL1A IL1B IL1RN IL24 IL27 IL36G IL6 IL7 INHBA INSL3 IRAK4 ITGB2 ITGB3BP JAG1 LAMA4 LAMB2 LAMB3 LAMC1 LAMC3 LGALS1 LGALS3BP LGALS8 LGALS9 LIF LILRB4 LIN7C LPL LRP1B LRPAP1 LTB LTBP1 LTBP3 LUM LY6G5C LYPD3 MADCAM1 MAPK1 MDK MFGE8 MFNG MMP2 MMP9 MTMR4 MYOC NAMPT NID1 NLGN1 NRG1 NRG4 NUCB2 OSM P4HB PDAP1 PDCD1LG2 PDGFB PDGFC PECAM1 PGF PIGF PKM PLAT PLAU PLTP PNOC POMC PON2 PROC PROS1 PSAP PSEN1 PTDSS1 PTGS2 PTHLH PTN PVR QDPR RARRES2 RGMA RPS19 RPS27A RTN4 S100A8 S100A9 SAA1 SELPLG SEMA3B SEMA3C SEMA4A SEMA4B SEMA4C SEMA4D SEMA7A SERPINA1 SERPINE1 SERPINE2 SERPING1 SFRP1 SFTPD SHANK1 SLIT2 SPON2 SPP1 SPTAN1 SYK TCTN1 TFPI TGFA TGFB1 TGFB2 TGS1 THBS1 THBS2 TIMP1 TIMP2 TIMP3 TLN1 TNC TNF TNFSF10 TNFSF12 TNFSF13B TNFSF14 TNFSF15 TNFSF18 TNFSF4 TNFSF8 TNFSF9 TP53 TPH1 UBA52 UBB UBC VASP VCAM1 VCAN VCL VEGFA VEGFB VIM WNT2B WNT5A ZG16B ZP3
Column: Table_3.XLSX-LigMyeloid_RecepiCAFs-Ligand_iCAFs_Receptor_Myeloid
Caption: of TNBC analysis using LR hunting and SingleCellSignalR were listed in Supplementary Tables 2, **3**  Click here for additional data file

Genes (309): ABCA1 ACKR1 ACKR2 ACKR3 ACKR4 ACVR1 ACVR1B ACVR2A ACVR2B ACVRL1 ADAM17 ADCY1 ADCY7 ADCY9 ADCYAP1R1 ADGRB2 ADGRE2 ADGRE5 ADGRL1 ADGRL2 ADORA1 ADRA2A AGR2 AGTR1 AMFR AQP1 AQP6 ASGR1 AXL BAMBI BDKRB2 BMPR1A BMPR2 C5AR1 C5AR2 CACNA1C CALCRL CAV1 CCR10 CCR4 CCR6 CCRL2 CD109 CD151 CD2 CD27 CD36 CD38 CD4 CD40 CD44 CD46 CD47 CD48 CD63 CD69 CD74 CD79A CD81 CD82 CD9 CD96 CDH2 CMKLR1 CMKLR2 CNTN1 CNTNAP1 COL13A1 CSPG4 CTLA4 CXCR2 CXCR4 CXCR6 DCBLD2 DDR1 DDR2 DPP4 DYSF EDA2R EDNRA EDNRB EFNA3 EGFR ENG EPHA1 EPHA10 EPHA2 EPHA3 EPHA4 EPHB1 EPHB2 EPHB3 EPHB4 EPHB6 ERAP1 ERBB2 ERBB3 ERBB4 EZR F2R F3 FAS FCGR2A FGFR1 FGFR2 FGFR4 FLT1 FPR3 FZD1 FZD10 FZD2 FZD3 FZD4 FZD6 FZD7 FZD8 GPC1 GPC2 GPC4 GPR162 GPR37 GPR84 GRIN2C GRM3 GRM4 GRM7 HAVCR2 HFE HTR2A ICOS IFITM1 IGF1R IGF2R IL10RA IL10RB IL15RA IL17RC IL18BP IL1R1 IL1R2 IL1RAP IL1RAPL1 IL20RA IL22RA1 IL27RA IL2RA IL2RG IL36R IL6R IL6ST IL7R INSR ITGA1 ITGA11 ITGA2 ITGA2B ITGA3 ITGA4 ITGA5 ITGA6 ITGA7 ITGA8 ITGA9 ITGAE ITGAV ITGAX ITGB1 ITGB2 ITGB4 ITGB5 ITGB6 ITGB8 JMJD6 KCND1 KCND2 KCNQ3 KDR KLRC1 KLRD1 LAIR1 LDLR LEPR LIFR LINGO1 LPAR3 LRP1 LRP4 LRP5 LRP6 LTBR LY96 MC1R MCAM MERTK MRC2 MSN MYLK NCSTN NECTIN2 NEO1 NGFR NOTCH1 NOTCH2 NOTCH3 NOTCH4 NRP1 NRP2 NRXN2 NRXN3 NT5E OPRD1 OSMR PDCD2 PDE1A PDE1B PDGFRA PDGFRB PGAP6 PILRA PLAUR PLD2 PLPP6 PLSCR4 PLXNA1 PLXNA2 PLXNA3 PLXNA4 PLXNB1 PLXNB2 PLXNC1 PLXND1 PROCR PTGIR PTH1R PTH2R PTPRA PTPRF PTPRM PTPRS PTPRU PTPRZ1 RAMP1 RAMP2 RAMP3 RET RIPK1 ROBO1 ROBO4 ROR1 ROR2 RPSA RTN4R RXRA RYK S1PR1 S1PR3 SCARB1 SCARF1 SDC1 SDC2 SDC3 SDC4 SELE SELL SIGLEC10 SIRPA SLC45A3 SLC5A11 SMAD3 SORL1 SORT1 SPN SSTR2 TBXA2R TFRC TGFBR1 TGFBR2 TGFBR3 THBD THY1 TIE1 TIGIT TLR1 TLR4 TLR5 TLR6 TMEM67 TNFRSF10B TNFRSF10C TNFRSF10D TNFRSF11B TNFRSF12A TNFRSF13B TNFRSF14 TNFRSF18 TNFRSF19 TNFRSF1A TNFRSF1B TNFRSF21 TNFRSF25 TNFRSF4 TNFRSF8 TNFRSF9 TRADD TRAF2 TYRO3 UNC5B VANGL1 VLDLR
Column: Table_3.XLSX-LigMyeloid_RecepiCAFs-Unnamed_1
Caption: of TNBC analysis using LR hunting and SingleCellSignalR were listed in Supplementary Tables 2, **3**  Click here for additional data file

Genes (441): A2M ACE ACTR2 ADA ADAM10 ADAM12 ADAM15 ADAM17 ADAM23 ADAM28 ADAM9 ADM ADM2 AFDN AGRN AGRP AGT ALOX5AP AMH ANGPT2 ANGPT4 ANGPTL2 ANGPTL4 ANOS1 ANXA1 APLN APOA1 APOC1 APOC2 APOD APOE APP AREG ARF1 ARPC5 ASIP AZGP1 B2M BGN BMP2 BMP7 BMP8B BST1 BST2 BTLA C1QA C1QB C3 C4BPA C5 CALCB CALM1 CALM2 CALM3 CALR CAMP CCL1 CCL13 CCL17 CCL18 CCL19 CCL2 CCL20 CCL21 CCL22 CCL23 CCL24 CCL28 CCL3 CCL4 CCL5 CCL7 CCL8 CCN1 CCN2 CD14 CD1D CD274 CD34 CD36 CD40LG CD47 CD48 CD55 CD58 CD59 CD6 CD70 CDH1 CFH CGN CHAD CLCF1 CNTN4 COL11A1 COL14A1 COL16A1 COL18A1 COL1A1 COL1A2 COL3A1 COL4A1 COL4A2 COL4A5 COL5A2 COL5A3 COL6A1 COL6A2 COL6A3 COL7A1 COL8A1 COL9A1 COL9A2 COL9A3 COLQ COMP CP CSF1 CSF3 CTF1 CTHRC1 CXCL1 CXCL10 CXCL11 CXCL12 CXCL13 CXCL16 CXCL2 CXCL3 CXCL5 CXCL6 CXCL8 CXCL9 DCN DLK1 DLK2 DLL1 DLL3 DSC2 DUSP18 EBI3 ECM1 EDA EDN1 EFEMP1 EFEMP2 EFNA1 EFNA3 EFNA4 EFNA5 EFNB1 EFNB2 EGF EREG F10 F12 F13A1 F8 FABP5 FADD FARP2 FASLG FBLN1 FBLN2 FBN1 FGF1 FGF10 FGF11 FGF13 FGF17 FGF18 FGF2 FGF7 FGL1 FIRRM FN1 FST FYN GAL GAS6 GDF10 GDF11 GHRL GNAI2 GNAS GPC3 GPC6 GPI GSTP1 GZMB HBEGF HEBP1 HGF HMGB1 HP HRAS HSP90AA1 HSP90B1 HSPA1A HSPA8 HSPG2 ICAM1 ICAM2 ICAM3 ICAM4 ICAM5 IFNB1 IFNG IFNL1 IGF1 IGF2 IGFBP4 IL10 IL12B IL15 IL16 IL17B IL18 IL1A IL1B IL1RN IL21 IL23A IL27 IL33 IL34 IL36B IL6 IL7 INHA INHBA INHBB INHBC IRAK4 ITGB2 ITGB3BP JAG1 JAG2 JAM3 KITLG KLRB1 L1CAM LAMA1 LAMA2 LAMA3 LAMA4 LAMA5 LAMB1 LAMB2 LAMB3 LAMC1 LAMC2 LAMC3 LEP LGALS1 LGALS3BP LGALS8 LIF LILRB4 LIN7C LIPC LIPH LPL LRPAP1 LTA LTB LTBP3 LTF LUM LY6G5C LYPD3 LYZ MADCAM1 MAPK1 MDK MELTF MFAP2 MFAP5 MFGE8 MFNG MMP12 MMP2 MMP7 MMP9 MST1 MTMR4 NAMPT NCAM1 NID1 NLGN2 NMU NPB NPNT NPPA NPW NRG1 NRG2 NRG3 NRG4 NRTN NTF3 NTN1 NTNG2 NUCB2 NXPH3 ORM1 OSM OXT P4HB PAPLN PDAP1 PDCD1LG2 PDGFA PDGFB PDGFC PDGFD PECAM1 PENK PGF PI3 PIGF PIP PKM PLA2G10 PLAT PLAU PLTP PNOC PODXL PODXL2 POMC PON2 PPY PRL PROC PROS1 PRSS23 PSAP PSEN1 PSPN PTDSS1 PTGS2 PTHLH PTN PVR QDPR QRFP RARRES2 RBP4 RGMA RGMB RLN2 RPS19 RPS27A RSPO1 RSPO3 RTN4 S100A1 S100A8 S100A9 SAA1 SCT SELPLG SEMA3A SEMA3B SEMA3C SEMA3D SEMA3E SEMA4A SEMA4B SEMA4C SEMA4D SEMA4F SEMA4G SEMA6A SEMA6D SEMA7A SERPINA1 SERPINC1 SERPINE1 SERPINE2 SERPING1 SFRP1 SFTPD SHBG SLIT1 SLPI SPINK1 SPINT1 SPON2 SPP1 SPTAN1 SYK TCTN1 TF TFPI TG TGFA TGFB1 TGFB2 TGFB3 TGM2 TGS1 THBS1 THBS2 TIMP1 TIMP2 TIMP3 TLN1 TNC TNF TNFSF10 TNFSF12 TNFSF13 TNFSF13B TNFSF14 TNFSF15 TNFSF18 TNFSF4 TNFSF8 TNFSF9 TP53 UBA52 UBB UBC UCN2 VCAM1 VCAN VCL VEGFA VEGFB VIM VTN VWF WNT1 WNT2B WNT5A WNT7A WNT7B ZG16B ZP3
Column: Table_3.XLSX-LigMyeloid_RecepiCAFs-Unnamed_4
Caption: of TNBC analysis using LR hunting and SingleCellSignalR were listed in Supplementary Tables 2, **3**  Click here for additional data file

Genes (387): ABCA1 ACKR1 ACKR2 ACKR4 ACVR1 ACVR1B ACVR2A ACVR2B ACVRL1 ADAM17 ADCY1 ADCY7 ADCY9 ADCYAP1R1 ADGRE2 ADGRE5 ADORA2B ADRA2A ADRA2B ADRB2 AGR2 AGTR1 AGTR2 ALCAM ALOX5 AMFR APLNR AQP1 ASGR1 ASGR2 ATRN AVPR1A AXL BAMBI BCAM BDKRB2 BMPR1A BMPR2 C3AR1 C5AR1 CACHD1 CACNA1C CALCRL CAV1 CCR1 CCR10 CCR5 CCR7 CCR8 CCRL2 CD109 CD151 CD2 CD244 CD247 CD27 CD36 CD38 CD4 CD40 CD44 CD46 CD47 CD48 CD63 CD69 CD72 CD74 CD79A CD81 CD82 CD9 CD96 CHRM3 CLDN4 CLEC2D CMKLR1 CMKLR2 CNTFR CNTN1 CNTNAP1 COL13A1 CRHR1 CRLF1 CSF1R CSPG4 CXCR3 CXCR4 CXCR6 DCBLD2 DCC DDR1 DDR2 DPP4 DSG2 DYSF EDA2R EDNRA EDNRB EFNA3 EGFR ENG ENPEP EPHA2 EPHA3 EPHA4 EPHB2 EPHB3 EPHB4 EPHB6 EPOR ERAP1 ERBB2 ERBB3 ERBB4 ERG28 ESAM EZR F2R F3 FAS FCGR2A FGFR1 FGFR2 FGFR4 FGFRL1 FLT1 FPR1 FSHR FZD1 FZD10 FZD2 FZD3 FZD4 FZD5 FZD6 FZD7 FZD8 GFRA1 GFRA2 GJB2 GP1BA GPC1 GPC4 GPR162 GPR20 GPR39 GPR75 GPR84 GRM7 HFE HTR2A IFITM1 IFNAR1 IFNAR2 IFNGR1 IFNGR2 IGF1R IGF2R IL10RA IL10RB IL12RB1 IL15RA IL17RB IL17RC IL18BP IL18R1 IL1R1 IL1RAP IL1RAPL1 IL27RA IL2RA IL2RB IL2RG IL33R IL36R IL6R IL6ST IL7R INSR ITGA1 ITGA11 ITGA2 ITGA2B ITGA3 ITGA4 ITGA5 ITGA6 ITGA7 ITGA8 ITGA9 ITGAE ITGAL ITGAM ITGAV ITGB1 ITGB2 ITGB3 ITGB4 ITGB5 ITGB8 JMJD6 KCNA3 KCND1 KCND2 KCNJ15 KCNN4 KCNQ3 KIT KLRC1 KLRD1 KLRG1 KREMEN1 LAIR1 LDLR LEPR LIFR LILRA4 LILRB2 LINGO1 LPAR1 LPAR2 LPAR4 LRP1 LRP11 LRP4 LRP5 LRP6 LRRC4 LRRC4C LTBR LY96 MAG MC1R MCAM MERTK MGRN1 MRC2 MSN MST1R MUSK MYLK NCSTN NECTIN2 NEO1 NGFR NMUR1 NOTCH1 NOTCH2 NOTCH3 NOTCH4 NPTN NPY1R NRP1 NRP2 NRXN2 NRXN3 NT5E NTRK1 NTRK2 NTRK3 OCLN OGFR OPRL1 OSMR OXTR P2RX7 P2RY12 P2RY14 PDCD1 PDCD2 PDE1A PDE1B PDGFRA PDGFRB PGAP6 PGRMC1 PLA2R1 PLAUR PLD2 PLPP6 PLSCR4 PLXNA1 PLXNA2 PLXNA3 PLXNA4 PLXNB1 PLXNB2 PLXNC1 PLXND1 PRLR PROCR PTGDR PTGDR2 PTGIR PTH1R PTH2R PTPRA PTPRF PTPRG PTPRM PTPRS PTPRU PVR RAMP1 RAMP2 RAMP3 RET RHBDL2 RIPK1 ROBO1 ROBO3 ROBO4 ROR1 ROR2 RPSA RTN4R RXFP1 RXRA RYK S1PR1 S1PR3 S1PR4 S1PR5 SCARB1 SCARF1 SDC1 SDC2 SDC3 SDC4 SELL SIRPA SIRPG SLC37A1 SLC40A1 SLC45A3 SMAD3 SORL1 SORT1 ST14 STRA6 TBXA2R TFRC TGFBR1 TGFBR2 TGFBR3 THBD THY1 TIE1 TIGIT TLR4 TLR5 TLR6 TLR7 TMEM222 TMEM67 TNFRSF10A TNFRSF10B TNFRSF10C TNFRSF10D TNFRSF11B TNFRSF12A TNFRSF13B TNFRSF14 TNFRSF18 TNFRSF19 TNFRSF1A TNFRSF1B TNFRSF21 TNFRSF25 TNFRSF4 TNFRSF8 TNFRSF9 TRADD TRAF2 TRAF3 TREM2 TRPC5 TSHR TYRO3 TYROBP UNC5B UNC5D VANGL1 VIPR2 VLDLR ZNRF3
Column: Table_3.XLSX-LigMyeloid_RecepiCAFs-Unnamed_5
Caption: of TNBC analysis using LR hunting and SingleCellSignalR were listed in Supplementary Tables 2, **3**  Click here for additional data file

Genes (298): A2M ACTR2 ADA ADAM10 ADAM12 ADAM15 ADAM17 ADAM28 ADAM9 ADCYAP1 ADM AFDN AGRN ALOX5AP ANGPT1 ANOS1 ANXA1 APOC1 APOC2 APOD APOE APP AREG ARF1 ARPC5 ASIP AZGP1 B2M BGN BMP2 BMP4 BST1 C1QA C1QB C3 C4B C5 CALM1 CALM2 CALM3 CALR CAMP CCL11 CCL13 CCL18 CCL19 CCL2 CCL20 CCL22 CCL23 CCL28 CCL3 CCL4 CCL5 CCL7 CCL8 CCN1 CCN2 CD14 CD36 CD55 CD6 CD70 CDH1 CGA CLCF1 CLEC3A COL11A1 COL18A1 COL1A1 COL1A2 COL3A1 COL5A1 COL5A2 COL6A1 COL6A2 COL6A3 COL9A2 CP CSF1 CTHRC1 CXCL1 CXCL10 CXCL11 CXCL12 CXCL13 CXCL16 CXCL2 CXCL3 CXCL5 CXCL8 CXCL9 DCN DLK1 DLL1 DSC2 DUSP18 EBI3 ECM1 EDA EDN1 EFEMP2 EFNA1 EFNA3 EFNA4 EFNA5 EFNB1 EFNB2 EPGN EREG F13A1 F8 FABP5 FADD FARP2 FASLG FBLN1 FBN1 FGF11 FIRRM FN1 FST FYN GAS6 GDF11 GNAI2 GNAS GPC6 GPI GSTP1 GZMB HBEGF HDC HEBP1 HGF HMGB1 HRAS HSP90AA1 HSP90B1 HSPA1A HSPA8 ICAM1 ICAM2 ICAM3 ICAM4 ICAM5 IFNG IGF1 IGFBP4 IL10 IL13 IL15 IL16 IL18 IL1A IL1B IL1RN IL27 IL6 IL7 INHBA INSL3 IRAK4 ITGB2 ITGB3BP JAG1 KLRB1 LAMA2 LAMA5 LAMB2 LAMB3 LAMC1 LGALS1 LGALS3BP LGALS8 LGALS9 LIF LIN7C LIPC LIPH LPL LRPAP1 LTB LTBP1 LTBP3 LTF LUM LY6G5C MAPK1 MDK MELTF MFAP2 MFAP5 MFGE8 MFNG MMP1 MMP12 MMP2 MMP7 MMP9 MTMR4 NAMPT NPB NPW NUCB2 OMG OSM PAPLN PDAP1 PDCD1LG2 PDGFA PDGFB PDGFC PECAM1 PIP PKM PLAT PLAU PLTP PNOC POMC PROC PROS1 PRSS23 PSAP PSEN1 PSPN PTDSS1 PTGS2 PVR RARRES2 RBP4 RGMB RPS19 RPS27A RSPO4 RTN4 S100A1 S100A8 S100A9 SAA1 SCT SELPLG SEMA3A SEMA3C SEMA4A SEMA4B SEMA4C SEMA4D SEMA4F SEMA4G SEMA7A SERPINA1 SERPINC1 SERPINE1 SERPING1 SFRP1 SPON2 SPP1 SPTAN1 SYK TCTN1 TFPI TGFA TGFB1 TGFB2 TGM2 TGS1 THBS1 THBS2 TIMP1 TIMP2 TIMP3 TLN1 TNC TNF TNFSF10 TNFSF12 TNFSF13 TNFSF13B TNFSF14 TNFSF8 TNFSF9 TP53 TYROBP UBA52 UBB UBC VCAM1 VCAN VCL VEGFA VEGFB VIM WNT2B WNT5A ZG16B ZP3
Column: Table_3.XLSX-LigMyeloid_RecepiCAFs-Unnamed_8
Caption: of TNBC analysis using LR hunting and SingleCellSignalR were listed in Supplementary Tables 2, **3**  Click here for additional data file

Genes (251): ABCA1 ACKR2 ACKR3 ACKR4 ACVR1 ACVR1B ACVR2A ACVR2B ACVRL1 ADAM17 ADCYAP1R1 ADGRE2 ADGRE5 ADGRG1 ADRA2A ALCAM ALOX5 AMFR ATRN AXL BAMBI BCAM BMPR1A BMPR2 C5AR1 CACHD1 CACNA1C CAV1 CCR10 CD109 CD151 CD27 CD38 CD40 CD44 CD46 CD47 CD63 CD69 CD74 CD79A CD81 CD82 CD9 CD96 CDH2 CLEC2B CLEC2D CMKLR1 CNTN1 COL13A1 CRHR1 CSF1R CSPG4 CXCR3 DCBLD2 DDR1 DDR2 DPP4 DSG2 EDA2R EDNRA EDNRB EGFR ENG EPHA2 EPHA4 EPHB2 EPHB3 EPHB4 EPHB6 ERAP1 ERBB2 ERBB3 ERG28 EZR F11R F2R F3 FAS FCGR2A FGFR1 FGFR2 FZD1 FZD2 FZD3 FZD4 FZD6 FZD7 GFRA1 GJB2 GPC1 GPC2 GPC4 GRM7 HAVCR2 HFE HMMR HRH1 IFITM1 IFNGR1 IFNGR2 IGF1R IGF2R IL10RA IL10RB IL13RA1 IL15RA IL17RC IL18BP IL1R1 IL1R2 IL1RAP IL27RA IL2RB IL4R IL6ST IL7R INSR ITGA1 ITGA11 ITGA2 ITGA3 ITGA4 ITGA5 ITGA9 ITGAE ITGAV ITGB1 ITGB2 ITGB4 ITGB5 ITGB8 JMJD6 KCNA3 KCND1 KCNJ15 KLRD1 KREMEN2 LDLR LEPR LGR4 LIFR LPAR1 LPAR4 LRP1 LRP11 LRP4 LRP5 LRP6 LRP8 LTBR LY96 MC1R MET MGRN1 MRC2 MSN MYLK NCSTN NECTIN2 NEO1 NGFR NOTCH1 NOTCH2 NOTCH3 NOTCH4 NPTN NRP1 NRP2 NRXN2 NRXN3 NT5E NTRK1 OPRL1 OSMR PDCD2 PDE1A PDE1B PDGFRA PDGFRB PGAP6 PGRMC1 PLAUR PLD2 PLPP6 PLSCR4 PLXNA1 PLXNA3 PLXNB1 PLXNB2 PLXNC1 PLXND1 PRLR PROCR PTGDR PTGIR PTH1R PTH2R PTPRA PTPRF PTPRM PTPRU RAMP2 RIPK1 ROR2 RPSA RTN4R RTN4RL1 RXRA RYK S1PR3 S1PR5 SCARB1 SDC1 SDC2 SDC3 SDC4 SIRPA SLC40A1 SMAD3 SORT1 STRA6 TBXA2R TFRC TGFBR1 TGFBR2 TGFBR3 THY1 TIGIT TLR4 TMEM222 TMEM67 TNFRSF10B TNFRSF10D TNFRSF11B TNFRSF12A TNFRSF14 TNFRSF17 TNFRSF19 TNFRSF1A TNFRSF1B TNFRSF21 TNFRSF8 TRADD TRAF2 TREM1 UNC5B VANGL1 VIPR2 VLDLR
Column: Table_3.XLSX-LigMyeloid_RecepiCAFs-Unnamed_9
Caption: of TNBC analysis using LR hunting and SingleCellSignalR were listed in Supplementary Tables 2, **3**  Click here for additional data file

Paper: PMC8420858 (part 3 of 13)
